Paper: PMC12477544
Gene lists read by software from the paper's tables and supplementary files (Rummagene). Names were converted to human gene symbols, whatever the organism studied; row order is not kept.

Column: CTM2-15-e70484-s001.docx-0-Gene_name
Genes (10): WDR43 MYC MCM7 DEK PLEKHA6 MCM2 KIF14 RUVBL1 GAPDH FBXO32
